Paper: PMC13744646
Source: Rummagene, which extracts columns of genes from supplementary tables. Genes are given as human symbols even where the study used another organism, and not in the table's order.

Column: MCO2-7-e71135-s001.docx-11-Gene
Genes (50): ACHE, ATP5MJ, BEAN1, BLVRB, C19orf33, CETP, CLEC1B, COMMD6, EEF1B2, ENHO, ESAM, FAXDC2, GUK1, GZMK, H2AC7, H4C4, IGF2, ITGA2B, JCHAIN, LOXHD1, MMP1, MMP9, MRPL13, OLR1, PALM, PCSK6, PEAR1, PROS1, PTPRF, RBM38, RPL17, RPL23, RPL26, RPL34, RPL7, RPS10, RPS15A, RPS24, RPS27, RPS6, RPS7, SEMA6B, SH3TC2, SLC24A3, SLC4A10, STAC, TAL1, THBS1, TMEM158, TNFRSF17

Column: MCO2-7-e71135-s001.docx-12-DEM1
Genes (13): CHRNA9, IL12B, KLHL4, KRT6A, NOTCH4, NPW, OGN, PIERCE2, S100P, STYK1, TMEM108, TNFRSF19, ZNF705B

Column: MCO2-7-e71135-s001.docx-12-DEM2
Genes (15): CHRNA9, DIRAS2, HBG2, HR, IL12B, KRT6A, NOTCH4, OGN, PIERCE2, S100P, SCAND3, STYK1, TMEM108, TNFRSF19, ZNF705B

Column: MCO2-7-e71135-s001.docx-13-Module_name
Genes (16): CHRNA9, DIRAS2, HBG2, IL26, KLHL4, KRT6A, NOTCH4, NPW, OGN, PIERCE2, RGS10, S100P, SCAND3, STYK1, TMEM108, ZNF705B
